Paper: PMC10318463 (part 1 of 2)
Gene lists read by software from the paper's tables and supplementary files (Rummagene). Names were converted to human gene symbols, whatever the organism studied; row order is not kept.

Column: mmc2.xlsx-KEGG_PATHWAY-36HPI-Unnamed_5
Caption: Multimedia component 2
Genes (7): AKR7A3, CR1, CXCL14, H2AC6, ROR2, TPSB2, ZNF233

Column: mmc1.xlsx-upregulated_genes_8hpi-GeneID
Caption: Multimedia component 1
Genes (491): ABCA13, ABCA6, ABCA9, ABCB1, ABRACL, ACADM, ACSL4, ACSM5, ADAM12, AGL, AIM2, AK4, AK8, AK9, AKAP6, AKR7L, ALKBH8, ANKRD30BL, ANLN, APOO, APPL1, AQP3, ARK2C, ARL6, ATF3, ATP1B1, ATP1B4, ATP6V1E2, AUTS2, B3GAT2, BHLHE41, BICC1, BIRC3, BRCA2, BRCC3, C21orf91, C22orf42, C2orf69, C4orf33, C5orf58, CACNA2D1, CACNB4, CAPN11, CARMIL1, CASS4, CCDC25, CCL1, CCL2, CCL28, CCL8, CCR1, CCT6B, CD101, CD1B, CD226, CD274, CD36, CD80, CDC6, CDCA7L, CDO1, CENPE, CENPF, CENPL, CEP19, CFAP263, CFAP44, CHAF1B, CKAP2, CKB, CLSPN, CLU, CLVS1, CMPK2, CNTNAP3, COL22A1, COL24A1, COL6A3, COQ2, CPEB4, CRABP2, CRACDL, CRYBG3, CSGALNACT1, CXCL1, CXCL5, CXCL6, CXCL8, CYBB, CYP1B1, CYP7B1, CYSLTR2, DAZL, DCBLD2, DCSTAMP, DDAH1, DDIAS, DDX10, DDX59, DEMA1, DGKG, DHFR2, DIXDC1, DNAAF10, DNAI4, DNAJC5G, DOK6, DOP1A, DPH6, DSCAM, DST, DTL, DYNLT3, EEA1, EFNB2, EGLN3, EIF2AK2, EIF5, EIF5B, ELAVL2, ELOVL5, ENAH, ENC1, EOGT, EPHA3, ERG, ERICH3, ESCO2, ETFRF1, ETV1, ETV3L, EXO1, EXTL2, F3, FABP5, FAHD1, FAIM, FAM13A, FAM13B, FAM217B, FAM228B, FAP, FBXO25, FBXO4, FBXO5, FCRLA, FKBP5, FYB1, GABBR2, GAPT, GBP2, GCLC, GCLM, GEN1, GFOD1, GINS1, GLDN, GLIPR1, GPAT3, GPATCH11, GPC4, GPR65, GPR85, GPRIN3, GRIA3, GRID2, GRK3, GSG1L, GSTO2, GTPBP8, GUCY1A2, H2BC4, HERC6, HGD, HIF1A, HIVEP2, HMGB3, HNRNPR, HPSE, HYDIN, IFI44, IFIH1, IFIT1, IFIT2, IFT22, IFT54, IFT70A, IFT74, IL11, INSL6, IRS1, ISOC1, ISY1-RAB43, ITGA2, ITGA4, ITGA6, ITGB8, KBTBD8, KCNA2, KCNG2, KCNH4, KCTD18, KIAA1586, KIF11, KIF14, KIF18A, KIF20B, KIF21A, KIF3A, KIFC1, KLF10, KLF12, KLF7, KLHL4, KNL1, KPNA3, KRR1, LCA5, LDHAL6A, LEKR1, LIN54, LONRF2, LPL, LRFN5, LRG1, LRRC28, LRRC58, LRRCC1, LRRK2, LTBP1, MACC1, MAD2L1, MBLAC2, MBNL3, MCEMP1, MCM4, MEF2A, MEGF6, MEIS2, MELK, METTL1, METTL25, MGAT2, MGAT4C, MITF, MKI67, MKX, MMS22L, MNDA, MNS1, MORN2, MPEG1, MPHOSPH10, MPV17L, MRAS, MRPL19, MRPS17, MS4A4E, MT1E, MT1F, MT2A, MTRES1, MUC5AC, MYBL1, MYBPH, MYO6, MYOZ2, NABP1, NAV3, NCAPH, NDC80, NES, NET1, NINJ2, NLGN4Y, NOP58, NPFFR2, NPR3, NPY1R, NRAP, NRCAM, NRG1, NRG4, NRIP1, NSRP1, NUCLEOLIN, NXT2, OARD1, ORC1, OTOGL, OTUD7B, PADI2, PAIP2, PAX5, PBLD, PCNA, PDK1, PEX3, PHACTR2, PHAX, PHTF1, PIGW, PIH1D2, PKIB, PLAA, PLAC8, PLCL1, PLK4, PLOD2, PMAIP1, POGLUT3, POLQ, POLR3B, PON2, PPARGC1B, PPBP, PPFIA2, PPIG, PPIL6, PPP2R3C, PRICKLE1, PRLR, PRP4K, PRR11, PSMC3IP, PTGDS, PTP4A2, PTPRO, PUM3, PXYLP1, RAB39A, RAD17, RAD50, RAD51, RAD54L, RAP1B, RASSF8, RBM25, RBM3, RBM43, RBM8A, REL, RGS13, RGS5, RIGI, RIMS2, RMDN2, RNF144B, RNF212B, RNF34, RRM2, RSAD2, RWDD1, RXFP1, S100A16, SAMD9, SAMD9L, SAMHD1, SAXO6, SCD, SCRN3, SELENON, SELENOS, SEMA3C, SERPINB2, SERPINE3, SERPING1, SFPQ, SGIP1, SGO2, SH3D19, SHCBP1, SHE, SKA2, SKA3, SLAMF6, SLC1A2, SLC28A3, SLC30A3, SLC41A2, SLC7A2, SLCO2B1, SLCO4C1, SMAD1, SMIM10L1, SMIM15, SMS, SP100, SPA17, SPAG1, SPATA17, SPDYE14, SPECC1, SPRED1, SPRY3, SPTY2D1, SSB, SSC5D, SSX2IP, ST18, STAC2, STAT4, STIL, STK17A, STRA6, STRAP, SYN2, SYN3, SYP, TAFA1, TAOK3, TASP1, TBC1D9, TCEAL4, TCF7, TENT5A, TERF2IP, TEX30, TG, TGM2, THAP5, THBS1, THEM4, TIGAR, TIGD6, TMA16, TMC1, TMEM119, TMEM217, TMEM87B, TMOD1, TNC, TNFAIP6, TNFRSF21, TNFSF10, TNFSF13B, TNIP3, TOB1, TOP1, TOP2A, TPX2, TREML1, TRG, TRIM33, TRIM54, TRNP1, TRPA1, TSLP, TSPAN2, TSR1, TTC8, TTK, TUBGCP5, TWF1, UBASH3B, UBE2V2, UBR3, UCHL3, UFM1, UMODL1, UPRT, USP46, UTP11, UTP14A, UTP23, VEGFC, VIPR2, VRK1, VSIG2, WDR76, WDR89, WT1, XRCC2, YEATS4, YTHDC2, ZBTB7C, ZC3H12B, ZC3HAV1, ZCRB1, ZNF184, ZNF337, ZNF362, ZNF365, ZNF366, ZNF367, ZNF530, ZNF711, ZNF777, ZNF804A, ZRANB2, ZWINT

Column: mmc1.xlsx-upregulated_genes_8hpi-Ensmbl
Caption: Multimedia component 1
Genes (487): ABCA13, ABCA6, ABCA9, ABCB1, ABRACL, ACADM, ACSL4, ACSM5, ADAM12, AGL, AIM2, AK4, AK8, AK9, AKAP6, AKR7L, ALKBH8, ANLN, APOO, APPL1, AQP3, ARK2C, ARL6, ATF3, ATP1B1, ATP1B4, ATP6V1E2, AUTS2, B3GAT2, BHLHE41, BICC1, BIRC3, BRCA2, BRCC3, C21orf91, C22orf42, C2orf69, C4orf33, C5orf58, CACNA2D1, CACNB4, CAPN11, CARMIL1, CASS4, CCDC25, CCL1, CCL2, CCL28, CCL8, CCR1, CCT6B, CD101, CD1B, CD226, CD274, CD36, CD80, CDC6, CDCA7L, CDO1, CENPE, CENPF, CENPL, CEP19, CFAP263, CFAP44, CHAF1B, CKAP2, CKB, CLSPN, CLU, CLVS1, CMPK2, CNTNAP3, COL22A1, COL24A1, COL6A3, COQ2, CPEB4, CRABP2, CRACDL, CRYBG3, CSGALNACT1, CXCL1, CXCL5, CXCL6, CXCL8, CYBB, CYP1B1, CYP7B1, CYSLTR2, DAZL, DCBLD2, DCSTAMP, DDAH1, DDIAS, DDX10, DDX59, DEMA1, DGKG, DHFR2, DIXDC1, DNAAF10, DNAI4, DNAJC5G, DOK6, DOP1A, DPH6, DSCAM, DST, DTL, DYNLT3, EEA1, EFNB2, EGLN3, EIF2AK2, EIF5, EIF5B, ELAVL2, ELOVL5, ENAH, ENC1, EOGT, EPHA3, ERG, ERICH3, ESCO2, ETFRF1, ETV1, ETV3L, EXO1, EXTL2, F3, FABP5, FAHD1, FAIM, FAM13A, FAM13B, FAM217B, FAM228B, FAP, FBXO25, FBXO4, FBXO5, FCRLA, FKBP5, FYB1, GABBR2, GAPT, GBP2, GCLC, GCLM, GEN1, GFOD1, GINS1, GLDN, GLIPR1, GPAT3, GPATCH11, GPC4, GPR65, GPR85, GPRIN3, GRIA3, GRID2, GRK3, GSG1L, GSTO2, GTPBP8, GUCY1A2, H2BC4, HERC6, HGD, HIF1A, HIVEP2, HMGB3, HNRNPR, HPSE, IFI44, IFIH1, IFIT1, IFIT2, IFT22, IFT54, IFT70A, IFT74, IL11, INSL6, IRS1, ISOC1, ISY1-RAB43, ITGA2, ITGA4, ITGA6, ITGB8, KBTBD8, KCNA2, KCNG2, KCNH4, KCTD18, KIAA1586, KIF11, KIF14, KIF18A, KIF20B, KIF21A, KIF3A, KIFC1, KLF10, KLF12, KLF7, KLHL4, KNL1, KPNA3, KRR1, LCA5, LDHAL6A, LEKR1, LIN54, LONRF2, LPL, LRFN5, LRG1, LRRC28, LRRC58, LRRCC1, LRRK2, LTBP1, MACC1, MAD2L1, MBLAC2, MBNL3, MCEMP1, MCM4, MEF2A, MEGF6, MEIS2, MELK, METTL1, METTL25, MGAT2, MGAT4C, MITF, MKI67, MKX, MMS22L, MNDA, MNS1, MORN2, MPEG1, MPHOSPH10, MPV17L, MRAS, MRPL19, MRPS17, MS4A4E, MT1E, MT1F, MT2A, MTRES1, MUC5AC, MYBL1, MYBPH, MYO6, MYOZ2, NABP1, NAV3, NCAPH, NDC80, NES, NET1, NINJ2, NLGN4Y, NOP58, NPFFR2, NPR3, NPY1R, NRAP, NRCAM, NRG1, NRG4, NRIP1, NSRP1, NUCLEOLIN, NXT2, OARD1, ORC1, OTOGL, OTUD7B, PADI2, PAIP2, PAX5, PBLD, PCNA, PDK1, PEX3, PHACTR2, PHAX, PHTF1, PIGW, PIH1D2, PKIB, PLAA, PLAC8, PLCL1, PLK4, PLOD2, PMAIP1, POGLUT3, POLQ, POLR3B, PON2, PPARGC1B, PPBP, PPFIA2, PPIG, PPIL6, PPP2R3C, PRICKLE1, PRLR, PRP4K, PRR11, PSMC3IP, PTGDS, PTP4A2, PTPRO, PUM3, PXYLP1, RAB39A, RAD17, RAD50, RAD51, RAD54L, RAP1B, RASSF8, RBM25, RBM3, RBM43, RBM8A, REL, RGS13, RGS5, RIGI, RIMS2, RMDN2, RNF144B, RNF212B, RNF34, RRM2, RSAD2, RWDD1, RXFP1, S100A16, SAMD9, SAMD9L, SAMHD1, SAXO6, SCD, SCRN3, SELENON, SELENOS, SEMA3C, SERPINB2, SERPINE3, SERPING1, SFPQ, SGIP1, SGO2, SH3D19, SHCBP1, SHE, SKA2, SKA3, SLAMF6, SLC1A2, SLC28A3, SLC30A3, SLC41A2, SLC7A2, SLCO2B1, SLCO4C1, SMAD1, SMIM10L1, SMIM15, SMS, SP100, SPA17, SPAG1, SPATA17, SPECC1, SPRED1, SPRY3, SPTY2D1, SSB, SSC5D, SSX2IP, ST18, STAC2, STAT4, STIL, STK17A, STRA6, STRAP, SYN2, SYN3, SYP, TAFA1, TAOK3, TASP1, TBC1D9, TCEAL4, TCF7, TENT5A, TERF2IP, TEX30, TG, TGM2, THAP5, THBS1, THEM4, TIGAR, TIGD6, TMA16, TMC1, TMEM119, TMEM217, TMEM87B, TMOD1, TNC, TNFAIP6, TNFRSF21, TNFSF10, TNFSF13B, TNIP3, TOB1, TOP1, TOP2A, TPX2, TREML1, TRIM33, TRIM54, TRNP1, TRPA1, TSLP, TSPAN2, TSR1, TTC8, TTK, TUBGCP5, TWF1, UBASH3B, UBE2V2, UBR3, UCHL3, UFM1, UMODL1, UPRT, USP46, UTP11, UTP14A, UTP23, VEGFC, VIPR2, VRK1, VSIG2, WDR76, WDR89, WT1, XRCC2, YEATS4, YTHDC2, ZBTB7C, ZC3H12B, ZC3HAV1, ZCRB1, ZNF184, ZNF337, ZNF362, ZNF365, ZNF366, ZNF367, ZNF530, ZNF711, ZNF777, ZNF804A, ZRANB2, ZWINT

Column: mmc1.xlsx-downregulated_genes_8hpi-GeneID
Caption: Multimedia component 1
Genes (961): AANAT, AARS1, ABCA3, ABCB6, ABCC10, ABCD4, ABHD4, ABHD8, ABI3BP, ACBD4, ACD, ACSF2, ACSS1, ACSS2, ACTR1B, ADA, ADAM8, ADAMTSL4, ADCK5, ADCY1, ADCY4, ADGRA2, ADGRB1, ADGRL1, ADM2, ADORA2B, ADRB2, AGER, AGPAT2, AGRN, AGTRAP, AHNAK2, AJUBA, AKNA, AKR1B1, AKR1E2, ALDOC, ALS2CL, ALX3, AMDHD2, AMT, AMY1A, AMY1B, AMY2A, AMZ1, ANK2, ANKH, ANKHD1-EIF4EBP3, ANKRD23, ANKRD6, AOC2, AOC3, AP4M1, AP5Z1, APBA3, APBB2, APLP1, APOBEC2, APRT, ARAP1, ARFGAP1, ARHGAP4, ARHGAP45, ARHGAP9, ARHGEF10L, ARHGEF16, ARID3B, ARL4D, ARRDC2, ARSA, ASIC3, ASPDH, ATAT1, ATP5MC2, ATP7B, ATP8B2, ATP8B3, ATXN7L2, AURKC, B3GNT7, B3GNT8, B4GALNT1, B9D2, BBC3, BCAT2, BCL2L12, BEAN1, BIRC7, BLOC1S3, BLVRB, BMP6, BMP8A, BMP8B, BOLA1, BRSK1, BTBD19, BTBD2, C16orf86, C17orf67, C1orf115, C1orf122, C2CD4C, C3AR1, C4A, C4B, C4B_2, C5AR2, C9orf72, CAP2, CAPN10, CAPN12, CAPN5, CAPRIN2, CARD19, CASZ1, CATSPERG, CBS, CBX2, CCDC136, CCDC154, CCDC159, CCDC17, CCDC188, CCDC194, CCDC24, CCDC27, CCDC28B, CCDC61, CCHCR1, CCNO, CD300A, CD37, CD5, CD6, CD74, CDAN1, CDCA4, CDH24, CDHR5, CDIPT, CDK10, CDK18, CDK4, CDK9, CDKN1A, CDKN1C, CDPF1, CEBPA, CELSR2, CEMIP, CERS4, CES1, CES4A, CH25H, CHAC1, CHCHD1, CHCHD10, CHCHD6, CHST14, CHTF18, CIAO3, CIART, CIB1, CIMAP1D, CITED4, CLDN15, CLDN7, CLEC4A, CLIP2, CLPP, CLSTN3, CNN3, CNRIP1, COL11A2, COL18A1, COL1A1, COL23A1, COL27A1, COL9A2, COLGALT1, COLGALT2, CORO1A, CORO6, COX8A, CPAMD8, CPNE1, CPSF1, CRELD1, CSRNP1, CTC1, CTH, CUL9, CUTA, CUX2, CXCR4, CYB561D2, CYBRD1, CYP2S1, D2HGDH, DAB2, DBNDD1, DCXR, DDIT4, DDIT4L, DEDD2, DEF8, DENND3, DENND4B, DGKA, DGKD, DHCR7, DHDH, DHRS13, DHX34, DLL1, DMRT2, DNAH17, DNAJA4, DNHD1, DNMT3L, DNPH1, DOC2A, DOCK6, DPAGT1, DPH1, DRC2, DUOX1, DUSP1, DUSP2, DUSP22, DUSP23, DYNLT2B, E4F1, EBI3, ECSIT, EDNRA, EEF1A1, EFEMP2, EFNA4, EGR3, EHD2, EIF6, ELFN1, EMID1, EMP1, ENDOV, ENO2, ENTPD6, EPOR, ERBB4, ERCC2, ERFE, ERG28, ERN1, ETHE1, EXD3, EXT2, EZH1, F11R, F2RL3, F8A2, FAAH, FAAP100, FAM171A2, FAM178B, FAM193B, FAM216B, FAM219B, FAM241B, FAM43A, FAM86B2, FAS, FASTK, FBXO41, FBXO44, FCSK, FDFT1, FDXR, FERMT1, FHIP2B, FHOD1, FITM2, FKBP11, FLCN, FLYWCH1, FOS, FOXP2, FXYD1, GABBR1, GALK1, GALR1, GALT, GAMT, GARRE1, GAS6, GATA2, GBGT1, GCNA, GDPD3, GDPD5, GGT7, GHDC, GIPR, GJC1, GLI1, GMEB2, GNA12, GNLY, GOLGA6L10, GOLGA6L9, GORASP1, GOT1, GOT2, GPR108, GPR132, GPR162, GPR179, GPRC5C, GPSM1, GRB10, GRIN3B, GRK5, GSDMB, GSDMD, GSTM2, GSTM4, GTF2H4, GTF2IRD1, GTF3C5, GTPBP3, GTPBP6, GUCA1B, H1-10, H1-2, H2AC18, H2AC19, H2AC20, H2BC18, H4C14, H4C15, HACL2, HAGHL, HAPLN3, HAUS4, HAX1, HCN3, HCST, HDAC10, HDAC4, HDAC6, HDAC7, HDHD3, HECA, HEMK1, HES4, HES6, HEYL, HIP1R, HLA-A, HLA-B, HLA-DRB1, HLA-E, HS6ST2, HSD17B7, HSD3B7, HSF4, HSH2D, HTR7, ICAM2, ID3, IDUA, IER2, IER3, IFT140, IGSF3, IGSF8, IL11RA, IL12RB1, IL27RA, IL31RA, IL3RA, IL4R, INF2, INHBE, INPP5E, IRF2BPL, IRF3, ISL2, ITIH2, ITM2C, ITPKA, ITPR3, JAG2, JDP2, JMJD7-PLA2G4B, JOSD2, JRK, KAT2A, KCND1, KCNIP2, KCNJ14, KCNK15, KCNK6, KCNN2, KCNN4, KCTD17, KCTD6, KIAA0513, KIF21B, KIF3C, KIFC2, KLF15, KLF4, KLHL17, KLHL6, KMT5C, KNDC1, KPTN, KRT14, KRT16, KRT17, KRT9, KRTCAP2, KRTCAP3, KSR1, KYAT1, L1CAM, L3MBTL1, LAGE3, LAT2, LBX2, LCAT, LDAF1, LDLR, LENG8, LGALS1, LGMN, LIF, LIFR, LIG3, LILRA2, LILRA6, LIME1, LLGL2, LMAN2L, LMBR1L, LMNA, LOC101929614, LOC101929805, LOC102725035, LOC105378947, LOC105379504, LOC107987423, LOC107987425, LOC107987457, LOC107987462, LOC110384692, LOC400499, LOXL4, LPAR2, LPCAT4, LRATD2, LRCH4, LRFN1, LRP10, LRRC25, LRRC3, LRRC42, LRRC75A, LRSAM1, LSM2, LSM7, LSMEM1, LTB4R, LTBP4, LURAP1L, LYRM4, MACROD1, MAD2L2, MAFK, MAGED2, MAMDC4, MAN2A2, MAN2C1, MAP2K2, MAP3K10, MAP3K12, MAP3K6, MAPK12, MAPK13, MAPK8IP1, MAPK8IP3, MAST2, MAST3, MATK, MBOAT4, MC1R, MCRIP1, MED16, MEI1, MEIS3, MELTF, METTL22, METTL25B, MGP, MGST3, MICAL1, MICALL2, MID1IP1, MIEN1, MIGA2, MKNK2, MMP10, MMP17, MMP8, MMRN2, MNMIP1, MORN3, MOSPD3, MPP3, MPST, MPZL3, MROH1, MROH6, MRPL23, MRPL41, MRPL48, MRPL52, MRPL55, MTSS2, MUC8, MUS81, MVD, MXD3, MYCBPAP, MYEOV, MYO15B, MYPOP, NAAA, NAPRT, NARS2, NAT9, NATD1, NAV1, NCF4, NDUFS7, NECAB1, NECAB3, NECTIN2, NEDD4, NEIL1, NFKBID, NHERF1, NHSL1, NICN1, NINL, NIT1, NKAIN4, NKD2, NLGN2, NLRP1, NME1-NME2, NOL3, NOSIP, NOVA2, NOXA1, NPDC1, NPIPB13, NPIPB7, NPIPB8, NPIPB9, NPR2, NPRL2, NPTXR, NR1H2, NR2C2AP, NR2F6, NRROS, NRTN, NSMF, NUDT14, NUP210, NUP210L, NUPR1, OBSCN, OBSL1, OCEL1, OCIAD2, OLIG1, OLIG2, ONECUT2, OPN3, OPRL1, ORM2, OSBPL7, OSCAR, OSM, OSMR, OTUD1, OTUD7A, P2RX4, PABPC1L, PAQR6, PAQR8, PARVG, PC, PCBD1, PCLO, PCSK4, PCSK6, PDE2A, PDGFA, PDGFB, PDXK, PDZD4, PEMT, PER1, PEX6, PFKL, PGGHG, PHACTR3, PHC1, PHF1, PHKA2, PHKG1, PHLDB3, PHPT1, PICK1, PIDD1, PIK3R6, PINK1, PITPNM1, PKD1L1, PKDCC, PKN3, PLD2, PLEKHG4, PLEKHH3, PLEKHJ1, PLOD3, PLPPR2, PLVAP, PLXNA1, PLXNA2, PMEL, PMM1, PNPLA6, POFUT2, POLD1, POLM, POLR1H, POMT1, PORCN, POU4F2, PPOX, PPP1R13L, PPP1R16B, PPP1R35, PPP1R3F, PPP2R3B, PRG2, PRICKLE4, PRKCQ, PRSS53, PRXL2B, PSPH, PSRC1, PSTPIP1, PTDSS2, PTPN14, PTPN3, PTPRF, PTPRH, PYCR1, PYROXD2, QPCTL, RAB24, RAB44, RABAC1, RAET1L, RALGPS2, RAPGEFL1, RASA4, RASA4B, RASAL3, RASSF7, RBCK1, RBM14-RBM4, RCE1, RCN3, RDH13, RDH16, REEP4, RELL2, REM2, RENBP, RET, RFNG, RFXANK, RGCC, RGL2, RGMB, RGS14, RHBDF1, RILPL1, RIMS3, RIPK2, RIPK3, RNF175, RNF181, RNF212, RNF215, RNF24, RNPEPL1, ROBO3, ROBO4, RPAP1, RPL10, RPL13, RPL18, RPL18A, RPL27, RPL3, RPL31, RPL39L, RPL41, RPP25L, RPS14, RPS18, RPS19, RPS23, RPS27, RPS28, RPS5, RPSA2, RRAS, RSPO1, RTN4RL2, RUFY4, S100A4, S100A8, S100A9, S1PR2, SAP25, SAXO4, SCAMP5, SCNN1D, SCRN2, SDR39U1, SEC31B, SEMA3B, SEMA4A, SEMA4C, SEMA4F, SEMA6C, SEMA6D, SERPINH1, SGSM3, SH2D3C, SH3BP5, SH3GLB2, SH3RF1, SHC2, SHROOM1, SIGIRR, SIN3B, SIPA1, SIRAL2, SIRT6, SKIC2, SLC11A1, SLC12A4, SLC13A4, SLC15A2, SLC16A13, SLC17A9, SLC19A1, SLC22A4, SLC23A3, SLC25A29, SLC25A37, SLC25A39, SLC26A6, SLC29A2, SLC2A4RG, SLC38A5, SLC39A4, SLC3A2, SLC41A3, SLC43A1, SLC68A1, SLC75A1, SLC7A7, SLCO4A1, SLFN13, SLX1A, SMARCD3, SMDT1, SMIM29, SMTNL1, SNORC, SPATC1, SPDYE3, SPIRE2, SPP1, SPR, SPRED3, SRCIN1, SRL, SSR4, ST3GAL3, ST6GAL1, ST8SIA5, STARD10, STARD8, STARD9, STIMATE-MUSTN1, STK25, STK32C, STRBP, STRC, STX10, STX1A, SULT1A1, SULT1A4, SYNDIG1L, SYNE3, SYNGAP1, SYT17, TAC4, TBC1D10A, TBC1D10C, TBC1D2, TBC1D2B, TBC1D3G, TBL3, TBXA2R, TCIRG1, TCTN3, TELO2, TEPSIN, TESK2, TESMIN, TFAP2E, TGIF1, THBS3, THNSL2, THOC6, TIMM17B, TIMM29, TJP3, TKTL1, TLE2, TLR9, TM7SF2, TMC8, TMED1, TMEM106C, TMEM147, TMEM150A, TMEM161A, TMEM205, TMEM220, TMEM225B, TMEM255B, TMEM258, TMEM268, TMEM269, TMEM38A, TMEM42, TMEM54, TMEM63A, TMEM91, TNF, TNFRSF10B, TNFRSF14, TNFRSF1A, TNFSF9, TNXB, TONSL, TOR2A, TP53I11, TP53I13, TPBG, TPCN1, TPRA1, TPTEP2-CSNK1E, TRABD, TRAPPC5, TRIB3, TRIM17, TRPM2, TRPM4, TRPT1, TRPV2, TSC22D3, TSC22D4, TSKU, TSLIG3C, TSNARE1, TSPAN12, TSPAN15, TSPAN33, TSPAN7, TSPAN9, TSPO, TTC31, TVP23C-CDRT4, UBC, ULBP1, ULBP2, ULBP3, UNC13B, UNC13D, UNC45A, UNC5B, USE1, UTS2, VARS2, VKORC1, VWA5A, VWCE, WDR27, WDR54, WDR59, WDR6, WDSUB1, WHRN, WNK4, WNT5B, XBP1, XIRP1, XYLT1, YDJC, YIF1A, YIF1B, YPEL3, YPEL4, ZDHHC11, ZDHHC11B, ZFAND2B, ZFP2, ZFP36, ZFP36L1, ZFR2, ZFYVE28, ZGPAT, ZNF250, ZNF335, ZNF467, ZNF496, ZNF511, ZNF517, ZNF521, ZNF579, ZNF581, ZNF672, ZNF703, ZNF74, ZNF765-ZNF761, ZSCAN21

Column: mmc1.xlsx-downregulated_genes_8hpi-ENSMBL
Caption: Multimedia component 1
Genes (946): AANAT, AARS1, ABCA3, ABCB6, ABCC10, ABCD4, ABHD4, ABHD8, ABI3BP, ACBD4, ACD, ACSF2, ACSS1, ACSS2, ACTR1B, ADA, ADAM8, ADAMTSL4, ADCK5, ADCY1, ADCY4, ADGRA2, ADGRB1, ADGRL1, ADM2, ADORA2B, ADRB2, AGER, AGPAT2, AGRN, AGTRAP, AHNAK2, AJUBA, AKNA, AKR1B1, AKR1E2, ALDOC, ALS2CL, ALX3, AMDHD2, AMT, AMY1B, AMY2A, AMZ1, ANK2, ANKH, ANKHD1-EIF4EBP3, ANKRD23, ANKRD6, AOC2, AOC3, AP4M1, AP5Z1, APBA3, APBB2, APLP1, APOBEC2, APRT, ARAP1, ARFGAP1, ARHGAP4, ARHGAP45, ARHGAP9, ARHGEF10L, ARHGEF16, ARID3B, ARL4D, ARRDC2, ARSA, ASIC3, ASPDH, ATAT1, ATP5MC2, ATP7B, ATP8B2, ATP8B3, ATXN7L2, AURKC, B3GNT7, B3GNT8, B4GALNT1, B9D2, BBC3, BCAT2, BCL2L12, BEAN1, BIRC7, BLOC1S3, BLVRB, BMP6, BMP8A, BMP8B, BOLA1, BRSK1, BTBD19, BTBD2, C16orf86, C17orf67, C1orf115, C1orf122, C2CD4C, C3AR1, C4A, C4B, C5AR2, C9orf72, CAP2, CAPN10, CAPN12, CAPN5, CAPRIN2, CARD19, CASZ1, CATSPERG, CBS, CBX2, CCDC136, CCDC154, CCDC159, CCDC17, CCDC188, CCDC194, CCDC24, CCDC27, CCDC28B, CCDC61, CCHCR1, CCNO, CD300A, CD37, CD5, CD6, CD74, CDAN1, CDCA4, CDH24, CDHR5, CDIPT, CDK10, CDK18, CDK4, CDK9, CDKN1A, CDKN1C, CDPF1, CEBPA, CELSR2, CEMIP, CERS4, CES1, CES4A, CH25H, CHAC1, CHCHD1, CHCHD10, CHCHD6, CHST14, CHTF18, CIAO3, CIART, CIB1, CIMAP1D, CITED4, CLDN15, CLDN7, CLEC4A, CLIP2, CLPP, CLSTN3, CNN3, CNRIP1, COL11A2, COL18A1, COL1A1, COL23A1, COL27A1, COL9A2, COLGALT1, COLGALT2, CORO1A, CORO6, COX8A, CPAMD8, CPNE1, CPSF1, CRELD1, CSRNP1, CTC1, CTH, CUL9, CUTA, CUX2, CXCR4, CYB561D2, CYBRD1, CYP2S1, D2HGDH, DAB2, DBNDD1, DCXR, DDIT4, DDIT4L, DEDD2, DEF8, DENND3, DENND4B, DGKA, DGKD, DHCR7, DHDH, DHRS13, DHX34, DLL1, DMRT2, DNAH17, DNAJA4, DNHD1, DNMT3L, DNPH1, DOC2A, DOCK6, DPAGT1, DPH1, DRC2, DUOX1, DUSP1, DUSP2, DUSP22, DUSP23, DYNLT2B, E4F1, EBI3, ECSIT, EDNRA, EEF1A1, EFEMP2, EFNA4, EGR3, EHD2, EIF6, ELFN1, EMID1, EMP1, ENDOV, ENO2, ENTPD6, EPOR, ERBB4, ERCC2, ERFE, ERG28, ERN1, ETHE1, EXD3, EXT2, EZH1, F11R, F2RL3, FAAH, FAAP100, FAM171A2, FAM178B, FAM193B, FAM216B, FAM219B, FAM241B, FAM43A, FAM86B2, FAS, FASTK, FBXO41, FBXO44, FCSK, FDFT1, FDXR, FERMT1, FHIP2B, FHOD1, FITM2, FKBP11, FLCN, FLYWCH1, FOS, FOXP2, FXYD1, GABBR1, GALK1, GALR1, GALT, GAMT, GARRE1, GAS6, GATA2, GBGT1, GCNA, GDPD3, GDPD5, GGT7, GHDC, GIPR, GJC1, GLI1, GMEB2, GNA12, GNLY, GOLGA6L10, GOLGA6L9, GORASP1, GOT1, GOT2, GPR108, GPR132, GPR162, GPR179, GPRC5C, GPSM1, GRB10, GRIN3B, GRK5, GSDMB, GSDMD, GSTM2, GSTM4, GTF2H4, GTF2IRD1, GTF3C5, GTPBP3, GTPBP6, GUCA1B, H1-10, H1-2, H2AC20, H2BC18, H4C14, H4C15, HACL2, HAGHL, HAPLN3, HAUS4, HAX1, HCN3, HCST, HDAC10, HDAC4, HDAC6, HDAC7, HDHD3, HECA, HEMK1, HES4, HES6, HEYL, HIP1R, HLA-A, HLA-B, HLA-DRB1, HLA-E, HS6ST2, HSD17B7, HSD3B7, HSF4, HSH2D, HTR7, ICAM2, ID3, IDUA, IER2, IER3, IFT140, IGSF3, IGSF8, IL11RA, IL12RB1, IL27RA, IL31RA, IL3RA, IL4R, INF2, INHBE, INPP5E, IRF2BPL, IRF3, ISL2, ITIH2, ITM2C, ITPKA, ITPR3, JAG2, JDP2, JMJD7-PLA2G4B, JOSD2, JRK, KAT2A, KCND1, KCNIP2, KCNJ14, KCNK15, KCNK6, KCNN2, KCNN4, KCTD17, KCTD6, KIAA0513, KIF21B, KIF3C, KIFC2, KLF15, KLF4, KLHL17, KLHL6, KMT5C, KNDC1, KPTN, KRT14, KRT16, KRT17, KRT9, KRTCAP2, KRTCAP3, KSR1, KYAT1, L1CAM, L3MBTL1, LAGE3, LAT2, LBX2, LCAT, LDAF1, LDLR, LENG8, LGALS1, LGMN, LIF, LIFR, LIG3, LILRA2, LILRA6, LILRB3, LIME1, LLGL2, LMAN2L, LMBR1L, LMNA, LOC400499, LOXL4, LPAR2, LPCAT4, LRATD2, LRCH4, LRFN1, LRP10, LRRC25, LRRC3, LRRC42, LRRC75A, LRSAM1, LSM2, LSM7, LSMEM1, LTB4R, LTBP4, LURAP1L, LYRM4, MACROD1, MAD2L2, MAFK, MAGED2, MAMDC4, MAN2A2, MAN2C1, MAP2K2, MAP3K10, MAP3K12, MAP3K6, MAPK12, MAPK13, MAPK8IP1, MAPK8IP3, MAST2, MAST3, MATK, MBOAT4, MC1R, MCRIP1, MED16, MEI1, MEIS3, MELTF, METTL22, METTL25B, MGP, MGST3, MICAL1, MICALL2, MID1IP1, MIEN1, MIGA2, MKNK2, MMP10, MMP17, MMP8, MMRN2, MNMIP1, MORN3, MOSPD3, MPP3, MPST, MPZL3, MROH1, MROH6, MRPL23, MRPL41, MRPL48, MRPL52, MRPL55, MTSS2, MUS81, MVD, MXD3, MYCBPAP, MYEOV, MYO15B, MYPOP, NAAA, NAPRT, NARS2, NAT9, NATD1, NAV1, NCF4, NDUFS7, NECAB1, NECAB3, NECTIN2, NEDD4, NEIL1, NFKBID, NHERF1, NHSL1, NICN1, NINL, NIT1, NKAIN4, NKD2, NLGN2, NLRP1, NME1-NME2, NOL3, NOSIP, NOVA2, NOXA1, NPDC1, NPIPB13, NPIPB7, NPIPB8, NPIPB9, NPR2, NPRL2, NPTXR, NR1H2, NR2C2AP, NR2F6, NRROS, NRTN, NSMF, NUDT14, NUP210, NUP210L, NUPR1, OBSCN, OBSL1, OCEL1, OCIAD2, OLIG1, OLIG2, ONECUT2, OPN3, OPRL1, ORM2, OSBPL7, OSCAR, OSM, OSMR, OTUD1, OTUD7A, P2RX4, PABPC1L, PAQR6, PAQR8, PARVG, PC, PCBD1, PCLO, PCSK4, PCSK6, PDE2A, PDGFA, PDGFB, PDXK, PDZD4, PEMT, PER1, PEX6, PFKL, PGGHG, PHACTR3, PHC1, PHF1, PHKA2, PHKG1, PHLDB3, PHPT1, PICK1, PIDD1, PIK3R6, PINK1, PITPNM1, PKD1L1, PKDCC, PKN3, PLD2, PLEKHG4, PLEKHH3, PLEKHJ1, PLOD3, PLPPR2, PLVAP, PLXNA1, PLXNA2, PMEL, PMM1, PNPLA6, POFUT2, POLD1, POLM, POLR1H, POMT1, PORCN, POU4F2, PPOX, PPP1R13L, PPP1R16B, PPP1R18, PPP1R35, PPP1R3F, PPP2R3B, PRG2, PRICKLE4, PRKCQ, PRSS53, PRXL2B, PSPH, PSRC1, PSTPIP1, PTDSS2, PTPN14, PTPN3, PTPRF, PTPRH, PYCR1, PYROXD2, QPCTL, RAB24, RAB44, RABAC1, RAET1L, RALGPS2, RAPGEFL1, RASA4, RASA4B, RASAL3, RASSF7, RBCK1, RBM14-RBM4, RCE1, RCN3, RDH13, RDH16, REEP4, RELL2, REM2, RENBP, RET, RFNG, RFXANK, RGCC, RGL2, RGMB, RGS14, RHBDF1, RILPL1, RIMS3, RIPK2, RIPK3, RNF175, RNF181, RNF212, RNF215, RNF24, RNPEPL1, ROBO3, ROBO4, RPAP1, RPL10, RPL13, RPL18, RPL18A, RPL27, RPL3, RPL31, RPL39L, RPL41, RPP25L, RPS14, RPS18, RPS19, RPS23, RPS27, RPS28, RPS5, RRAS, RSPO1, RTN4RL2, RUFY4, S100A4, S100A8, S100A9, S1PR2, SAP25, SAXO4, SCAMP5, SCNN1D, SCRN2, SDR39U1, SEC31B, SEMA3B, SEMA4A, SEMA4C, SEMA4F, SEMA6C, SEMA6D, SERPINH1, SGSM3, SH2D3C, SH3BP5, SH3GLB2, SH3RF1, SHC2, SHROOM1, SIGIRR, SIN3B, SIPA1, SIRAL2, SIRT6, SKIC2, SLC11A1, SLC12A4, SLC13A4, SLC15A2, SLC16A13, SLC17A9, SLC19A1, SLC22A4, SLC23A3, SLC25A29, SLC25A37, SLC25A39, SLC26A6, SLC29A2, SLC2A4RG, SLC38A5, SLC39A4, SLC3A2, SLC41A3, SLC43A1, SLC68A1, SLC75A1, SLC7A7, SLCO4A1, SLFN13, SLX1A, SMARCD3, SMDT1, SMIM29, SMTNL1, SNORC, SPATC1, SPDYE3, SPIRE2, SPP1, SPR, SPRED3, SRCIN1, SRL, SSR4, ST3GAL3, ST6GAL1, ST8SIA5, STARD10, STARD8, STARD9, STIMATE-MUSTN1, STK25, STK32C, STRBP, STRC, STX10, STX1A, SULT1A1, SYNDIG1L, SYNE3, SYNGAP1, SYT17, TAC4, TAFAZZIN, TBC1D10A, TBC1D10C, TBC1D2, TBC1D2B, TBC1D3G, TBL3, TBXA2R, TCIRG1, TCTN3, TELO2, TEPSIN, TESK2, TESMIN, TFAP2E, TGIF1, THBS3, THNSL2, THOC6, TIMM17B, TIMM29, TJP3, TKTL1, TLE2, TLR9, TM7SF2, TMC8, TMED1, TMEM106C, TMEM147, TMEM150A, TMEM161A, TMEM205, TMEM220, TMEM225B, TMEM255B, TMEM258, TMEM268, TMEM269, TMEM38A, TMEM42, TMEM54, TMEM63A, TMEM91, TNF, TNFRSF10B, TNFRSF14, TNFRSF1A, TNFSF9, TNXB, TONSL, TOR2A, TP53I11, TP53I13, TPBG, TPCN1, TPRA1, TPTEP2-CSNK1E, TRABD, TRAPPC5, TRIB3, TRIM17, TRPM2, TRPM4, TRPT1, TRPV2, TSC22D3, TSC22D4, TSKU, TSLIG3C, TSNARE1, TSPAN12, TSPAN15, TSPAN33, TSPAN7, TSPAN9, TSPO, TTC31, TVP23C, UBC, ULBP1, ULBP2, ULBP3, UNC13B, UNC13D, UNC45A, UNC5B, USE1, UTS2, VARS2, VKORC1, VWA5A, VWCE, WDR27, WDR54, WDR59, WDR6, WDSUB1, WHRN, WNK4, WNT5B, XBP1, XIRP1, XYLT1, YDJC, YIF1A, YIF1B, YPEL3, YPEL4, ZDHHC11, ZDHHC11B, ZFAND2B, ZFP2, ZFP36, ZFP36L1, ZFR2, ZFYVE28, ZGPAT, ZNF250, ZNF335, ZNF467, ZNF496, ZNF511, ZNF517, ZNF521, ZNF579, ZNF581, ZNF672, ZNF703, ZNF74, ZNF761, ZSCAN21
